Gene lists read by software from the paper's tables and supplementary files (Rummagene). Names were converted to human gene symbols, whatever the organism studied; row order is not kept.

Genes (17): ATP13A2, SNCA, TAF1, DCTN1, CHCHD2, DNAJC6, VPS13C, LRP10, FBXO7, PRKN, PINK1, LRRK2, SYNJ1, UQCRC1, PLA2G6, TMEM230, VPS35
Column: genes-13-00471.nxml--Gene
Caption: results in a widely ranging age at onset, an initial good response to medication (**Table 2**)  Levodopa-responsiveness stratified according to Parkinson’s disease monogenic formsTAF1ATP13A2DCTN1DNAJC6FBXO7PLA2G6SYNJ1

Genes (11): PARK7, VPS13C, VPS35, UQCRC1, PRKN, CHCHD2, LRP10, TMEM230, PINK1, SNCA, LRRK2
Column: genes-13-00471.nxml--Good_Response_to_Levodopa

Genes (7): DCTN1, TAF1, PLA2G6, DNAJC6, SYNJ1, ATP13A2, FBXO7
Column: genes-13-00471.nxml--Poor_Variable_or_Uncertain_Response_to_Levodopa

Paper: PMC8950888
